Paper: PMC4714843
Gene lists read by software from the paper's tables and supplementary files (Rummagene). Names were converted to human gene symbols, whatever the organism studied; row order is not kept.

Column: pntd.0003747.s001.docx-0-
Caption: 120 minutes in the microarray and both qPCR assays (Fig 1, Table 1 and **S1 Table**)  Fibrotic gene transcript profile in PHCM exposed to T. cruzi.Total RNA purified from serum starved PHCM monolayers exposed to invasive T. cruzi trypomastigotes used for the microarray assay were also used in a fibrotic PCR array assay to evaluate gene transcript profiles by qPCR. Total RNA (500ng) purified from the cells were converted to cDNA and used for antifibrotic gene transcript quantitation by fibrosis RT2 Profiler PCR Arrays. The relative expression of each transcript was normalized against housekeeping genes. Each value is the mean of biological triplicates performed in technical duplicates. The p value for each fold change in the table is less than 0.05.(DOCX)  Click here for additional data file
Genes (78): CCN2 CEBPB CXCR4 GREM1 BMP7 SERPINE1 SERPINH1 FASLG PLG DCN ITGB5 MYC TGFB3 LOX HGF COL1A2 IL13 ITGA1 JUN TGIF1 CAV1 TGFBR1 EDN1 SMAD7 IL5 ITGB8 MMP2 SNAI1 MMP13 ITGA3 VEGFA ITGB3 STAT1 EGF CCL11 MMP1 ITGAV BCL2 COL3A1 MMP14 TNF IL10 PDGFA ACTA2 PDGFB ENG IL1B SERPINA1 SMAD2 IL1A ILK ITGB6 AGT SMAD3 SMAD4 LTBP1 PLAT SP1 STAT6 MMP8 CCR2 INHBE IFNG TGFB1 IL4 AKT1 NFKB1 CCL2 ITGA2 PLAU TGFB2 ITGB1 TGFBR2 MMP9 IL13RA2 CCL3 MMP3 SMAD6
